Paper: PMC4459972
Source: Rummagene, which extracts columns of genes from supplementary tables. Genes are given as human symbols even where the study used another organism, and not in the table's order.

Column: pone.0129235.s001.docx-0-Gene_name
Caption: cycle. The annealing temperature and PCR conditions of the target genes are given in **S1 Table**  List of primers.(DOCX)  Click here for additional data file
Genes (10): ASAP1, ELF5, ETS2, FGFR2, GAPDH, GATA2, GATA3, HAND1, PAG1, SOX2
